Gene lists read by software from the paper's tables and supplementary files (Rummagene). Names were converted to human gene symbols, whatever the organism studied; row order is not kept.

Genes (2186): TBC1D4, CAP1, TRPS1, UTP25, PTPN7, ARL6IP5, RBPJ, HOPX, NMNAT2, COQ2, AHSG, TMEM229B, XIRP1, IGSF23, ASB9, WARS2, TTC39C, TXNIP, IL36R, TNFSF12, PHF13, TNFRSF1A, FAM107B, EGFLAM, ELP3, PARP11, ARHGAP26, TESK1, EGR2, PTPRB, MCU, ANKRD46, UFL1, FHIT, GABRA4, DUSP22, PSMD3, C6orf118, CMIP, RTF2, ERCC1, GNPTAB, DOK2, RERE, TGFBR2, LYL1, PIK3CD, SLC25A39, FLNA, AKIRIN1, LRRC8B, EIF5B, TEFM, STAMBPL1, KLF10, ANKH, ANKS4B, SAG, TCF4, PRCC, AOPEP, FAM110A, AHI1, BASP1, SSTR1, RBM25, MRPL34, ING5, MPPED1, CUBN, BCO1, NUP210, TIPARP, MICALL1, FKBP5, FAM217B, RRAS2, SATB1, TINF2, SNTB2, CMC1, RARA, SUPT4H1, FAM3C, LAMA3, ING3, RNLS, TMEM74, GNA12, MYNN, ACTN4, ARHGAP15, ISG20, CLEC16A, SPIRE2, BANP, LGALS8, AGA, SORL1, IL15RA, SH3BP2, UCK2, ZNF800, SNX29, CDCP1, MICU1, QTMAN, CCR2, SEPHS2, OCIAD2, RBMS1, OST4, MRPL40, UTRN, PLXDC1, BEND4, PARP8, SOWAHB, CHST11, PCDH1, CSDE1, KCNAB2, PREP, ILK, MND1, NTNG2, CTSB, MVB12B, RCAN3, LAD1, HSP90AB1, HEG1, CCND3, DNAJC11, RPS27L, MTG2, CD226, YIF1B, GRK6, APBB2, AK2, SEMA4D, ARRDC3, LRCH1, FAM240A, PHIP, UBD, CXCL17, GFRA2, ECE1, DNM3, RPL3, SOX10, ZBTB46, PLEKHM3, KRTAP16-1, ZC3H6, SOS2, LRFN3, PTCH1, PSMB2, CDC25B, ETV6, PIK3CG, RAB6A, TBC1D2, FCRL3, ARMC7, SCN4A, NQO2, ZNRF2, TOP6BL, CALM2, TAFA1, TAB1, CD72, IGSF6, ACTB, KIAA0040, BIRC3, IL13, GNAI3, ZBTB8A, RETREG2, RAPGEF1, CCSER2, COPS4, STX6, DLG4, ANTXR2, FOXN3, DLST, RIC8B, HECTD2, IST1, EVL, SH3RF2, EHD1, ERI1, IFITM10, KIAA0513, MICAL2, UBASH3B, IER2, RNF141, SELPLG, LIN54, TTC13, VSX2, FAXDC2, ELOVL6, STK40, IL18RAP, FAM53B, BCL11B, KMT5C, FAM171A2, U2SURP, ALG5, ARHGEF1, AKIRIN2, HTR4, GABARAPL1, IRAK2, ARMH3, MYRFL, CSGALNACT1, UPK3A, CD82, MARK2, P2RX7, PPP2R5B, BCLAF1, SCARA3, ABR, PIKFYVE, PRELID3B, DNAJC24, FILIP1L, DNPEP, LBR, SNX18, ITGAL, CHD9, LGALS3, CCR9, PCBP1, PPCDC, RNF157, FBXO32, CAMK2B, PHLPP1, C16orf54, NIF3L1, SLC38A2, MRTFA, TANK, AP1G1, GUCY2D, RNASE6, JAZF1, DYM, TUBA8, JUND, RFTN1, ST8SIA6, TM9SF3, CHD8, GRAP2, VNN1, LMTK2, LAS1L, PDE3B, IRF9, DEFB125, MLLT6, ARHGAP25, CFDP1, CA5B, TGOLN2, GSPT1, ARMC2, UGP2, SLC25A45, VANGL1, AP5M1, SLC11A1, OGFOD2, HDAC7, PTPRCAP, ZNF296, GNE, PPP1R16B, AAGAB, PRR5L, AKAP13, SPTY2D1, CDKN2D, KCNA2, SBNO2, TBX6, APLP2, SLC4A8, GAS7, TACC2, PGK1, C21orf91, KCNH5, RRAGC, USPL1, HRH2, TBC1D2B, GMDS, SLC38A1, SYNRG, DGKD, TLE3, PODNL1, REDIC1, ZNF575, RGS3, P2RX6, ADARB2, RAB4A, SLAMF6, UBE2E2, DMWD, PRNP, XRN1, ARID2, KLHDC4, ITGB7, SVIL, E2F7, VPS37B, CD86, GADD45G, LIMD2, CALM3, BATF, SPSB1, RPS6KA1, INO80, ADAMTS10, ITGA4, SMIM35, EIF3F, TEF, N4BP1, API5, CHD5, RCSD1, NUDT9, STIM1, VPS72, PPFIBP2, RBL1, TTC14, SEMA7A, TRPM1, HSP90B1, UBALD2, TBC1D10A, VANGL2, TRIB3, CHIC2, GSR, BTBD19, SDF4, CIMAP1B, ANKRD28, KCNA3, POU2F2, TMEM121, VWA3A, SLFN14, GTF2I, MCM4, TNKS2, KCNJ8, PTPN6, BTLA, SLC9B1, JARID2, CYFIP2, ARID5A, RAP1GDS1, SPRY4, LRRD1, RBM15B, TMEM154, CALCA, IFFO2, JAKMIP1, INSM2, KLHL40, EPB41L4A, RABGAP1L, TBCD, KRI1, CCDC51, YLPM1, EPG5, ITGA6, C7orf57, CST7, KLHDC2, SBK1, IPO7, SP4, LAT, ASB2, LAX1, CYP2E1, OTUD7A, GPLD1, BLMH, CALHM3, CYRIB, TPST2, HOOK2, SNRNP70, FANCD2, EGR1, IL23R, LFNG, EIF1B, PAXBP1, LRRN4, LGALS1, HERPUD1, SLCO3A1, UTP3, CCN6, MXI1, PPM1M, GOSR1, SHC4, PIK3AP1, CACNA1D, KIAA0232, KRT2, UGCG, RFX7, FOXB1, RMI2, TMEM235, PICALM, SESN2, IL17A, TMED2, CABIN1, GK5, MOB4, PKM, PPTC7, LRRC63, PWWP2B, BACH2, SLC2A1, COPS3, ZFPM1, FUS, BHLHE40, CPXM2, DDX20, TOMM22, LEMD2, ZZEF1, FAM241A, IL17F, CBFA2T3, RASGRP1, SLC4A1AP, PTPN22, ETS1, PACS1, DIO3, KBTBD6, PARK7, STX11, PAPOLG, RNF39, USP36, TOB2, RXRA, PRDM4, LRRC8C, CHLSN, PKDCC, NECAP1, IL21, JADE2, GLIPR2, ARHGAP21, SSBP1, WASF2, ERMP1, RAB8B, CYTIP, PTGER2, TGFBR3L, ARL4C, ZDHHC18, NOTCH1, N4BP3, BRME1, KAT2B, CDK17, POP1, AP2S1, TSTD1, VAV3, ARL6IP1, CLTC, VRK2, KRR1, HSD17B8, RMND5B, PTK2B, LAG3, KIF21A, SSBP4, DOCK2, PPP1R14C, EMP1, HPCAL1, SOAT2, CPEB4, CISH, NT5E, RPAP2, SETBP1, RGL4, RET, C8orf89, TLE4, TNFRSF11B, CRYBB1, NHSL1, CDK5RAP3, TMEM214, CAPG, NABP2, YES1, BCL2L14, FOSL1, RAC2, PKIA, BCOR, ZC3HAV1, ANAPC16, RHBDF2, USP3, HECTD1, WDR82, EDEM3, CWC25, STAP1, OVOL1, AUH, PAFAH2, ANKRD44, DENND4B, LAPTM5, PTP4A2, TSC1, LZTR1, GBP5, TNFSF10, ZNF362, TSC2, SEH1L, TTC21A, RANBP17, RSBN1, WSB1, ABLIM1, EED, ARF6, ZBP1, AHNAK, ABCG1, PLCG1, RAPGEF2, TMC8, MARCHF7, CDC14A, SPAG8, QRSL1, KREMEN2, GMFB, GPAT3, BBS12, ANO10, SPTBN1, ZMYM6, INPP4A, RAB11FIP4, HEPHL1, MTF2, CDC50A, INPP4B, CDYL, ATP8A1, PRDM1, CARD11, LDLR, MAPKAPK3, B4GALNT3, HSPB9, TFEB, GRM6, TMEM163, TMEM176B, RAB20, SUDS3, MKNK2, HIVEP2, DNMT1, CD69, ZRANB2, ABHD17C, CERS2, GYPC, ADRB2, HCST, CSRNP1, MORF4L1, TMEM164, ARPC2, SMG7, ATF2, CLEC1A, ADAT1, RLF, TSPAN2, VASP, MFSD11, PTK6, FAS, ZER1, KBTBD7, XPO6, LRRFIP1, EML6, PXYLP1, SMARCA2, ZNF367, TFAP2E, MAML2, CAP2, SLC4A10, EDARADD, NLRC3, DIAPH1, HIVEP3, ATP10A, BIRC6, NOTO, CAPS2, NCOA3, CDC6, MYLK, OSBPL3, RIN3, IL6R, DUSP2, PHLDA1, WDR45, SCUBE1, ATXN1, SCAF8, GNAL, SCML4, TMEM131, C2CD5, UCHL5, TSPAN13, TOMM20, SLC9A1, NOP14, DUSP7, WBP4, GPRIN3, RORA, MAP3K5, EIF5, TMEM273, SERBP1, AKR1A1, MDN1, SNTB1, MAP2K3, SPATA31H1, GAS1, ZC3H18, LRRC3B, ZNF706, MAZ, LIPC, IQGAP2, FNIP2, THEMIS, SESN3, PTPRE, TIMM10, NUCB1, ARHGAP18, SRL, ARF4, PNRC1, PACSIN2, DENND1B, RNPS1, MOB3A, GPR107, KMT2E, S100A4, SWAP70, IL10, DNAJC10, RHOF, TGIF1, HIVEP1, OIT3, SLAMF7, AAAS, DAPK2, DENND5A, CTDSP1, KPNA3, TRIO, MCL1, MFHAS1, CD6, BCL6, IKZF1, TMCO5A, TSC22D3, OVOL2, DNMT3A, CD53, ZPBP2, CELSR3, NLN, B4GALT5, RUNX2, LRIG1, PSPH, CCDC190, DYRK2, DBNDD1, CACYBP, OSTN, FOXP4, MAN2A1, BMERB1, NAA40, RAB25, RAD51B, DAGLA, NCALD, KDM2A, CIZ1, SYT6, OR4E2, ARAP2, APBA3, BARD1, CNPY1, C9orf72, CYSRT1, PPP1R9B, IL2RA, RYR1, BTBD9, GPR15LG, NUP153, SKAP1, DHX9, TRIM69, TYMP, SKIL, DPY19L4, DNAH17, ANXA2, TGFBR3, ALPK2, AP5B1, NAV2, TCEAL8, LDHA, P2RY12, ZNF827, RUNX3, KCNRG, TNRC6B, PLEC, NUGGC, NCOA7, LDLRAD4, TMTC4, SLC17A8, PEX14, GKN2, GTPBP8, UBB, IRF4, MFNG, NOS3, PDHX, IL21R, ZMIZ1, B3GALT5, SYNE3, FAN1, SLC9A9, TESC, MRPL24, E2F3, PANX1, PHF12, IL20RA, FYCO1, HPCA, ZDHHC14, SUOX, GMFG, FCHO1, GALNT18, FLT3LG, BCAT1, ZNF451, PSTPIP1, GZMK, RASGEF1B, SSH2, SPPL3, MAPK1, DLGAP1, ELMO1, LRP2BP, HOXD3, SMAD7, GPR63, DENND2D, SHISAL2A, EBAG9, CDYL2, LCK, SNAP25, TMEM204, TOR2A, PFDN1, POLR3B, FCHSD2, TRAF3IP3, GLUL, PCNP, EDEM1, MYO1D, TGFB1, PDPN, SREK1IP1, KCTD11, GPR68, ACSBG1, PGAM5, RIMS3, RORB, ZNF639, RBM12, IRF2, MMAA, FMNL3, RNF144A, CHORDC1, GAPT, RFX8, CCDC71L, P2RY2, YTHDF2, TMEM170B, SERPINI1, METTL5, SELP, CUX2, NABP1, TBC1D16, C10orf62, ST3GAL5, PCED1B, ZCCHC2, LOC122455342, PTPRS, NCLN, AP3M2, PLIN2, VSIR, RAP1GAP2, TRPC4AP, SLC25A5, RAP2C, METRNL, TCAF1, JUN, POMP, ESM1, SREBF2, S1PR4, ACSF3, NUFIP2, RABGGTA, RHOH, VCAM1, RNF19B, INTS10, DOP1A, NCOA2, FAM20A, KAZN, CYB5R4, MED7, IFNG, COPB1, CPSF2, TIAM1, ICA1L, DHX33, DRGX, SPATA2L, KCNN1, PLXNA2, CDK5, SOCS3, SEPTIN11, SMIM14, TMEM109, STAT4, MEF2A, RGS14, CCDC73, HEMK1, KRAS, ITGB1, ADAMTS15, TXNRD2, TAF10, MAPK6, SIGIRR, CACNG4, IL17RA, TIGAR, SPSB4, WDR24, GNB2, ANKRD6, ATR, ATP8A2, SERPING1, MKLN1, SELL, MGAT5, FURIN, IFNGR1, ZNF652, CASP6, MLLT10, HSPB7, TIMM21, AUTS2, UST, GNG2, NDUFAB1, TRAPPC3, PLA2G3, SLC4A5, DARS1, SCIMP, FAM13B, SFSWAP, RPTOR, LNPEP, MBNL1, USF3, HARBI1, STX18, SLC30A4, FBXW11, EIF1, SASH3, OGA, WDR1, LKAAEAR1, SMIM30, CSRP1, HIPK2, MED23, DCLK1, CELA1, SBF1, STRN4, TNFSF15, TRIM8, STK24, USP1, TBC1D1, NFKBIL1, PRKCE, NPAS4, CD47, JAKMIP2, TACC1, PIM3, NKG7, EZR, PRKCB, CTIF, DIP2A, KLF2, ORC1, ARHGEF28, CACNA1C, BEGAIN, ZFP64, SMIM13, ST3GAL6, CDK6, ANKEF1, IL10RA, ZNF260, NCKAP5, C19orf53, ZRSR2, TTYH3, TEX2, CSNK1G2, MMP19, GRAMD4, PIGV, RBM43, SYF2, HAVCR2, TRAF1, CD8A, ADAP1, CAMK1D, SOCS1, SIGLEC1, IRAG2, JAK1, DHRS13, SPATA2, BCL2L11, GPR174, G0S2, RB1, TNFRSF14, SMG6, ACTR3, SGK1, ERBIN, ACOT7, DLG5, CRYBG1, TEX48, APBB1IP, ZNRF1, CD93, ZBTB7B, PDE4A, GPATCH4, FBXW7, GET4, MED29, CGREF1, MIS18BP1, IRF2BP2, IL2RB, AJUBA, MOGS, PSMD12, KDM3A, OR2I1, PXN, STK10, DCBLD1, TSPAN32, SLC17A6, SIKE1, PDE7A, DUSP10, MTAP, TTC39B, VAV1, DGKZ, SH3YL1, HNRNPF, S1PR1, ARHGEF3, ULK2, STAG1, LPP, MDC1, EMB, TOX2, BCL3, NFE2L2, HNRNPA3, MITF, ARHGEF2, PCNX1, YAE1, MBLAC1, LRP8, BICDL1, WDR26, SYN1, ELK4, ERLIN2, RIMOC1, LSM11, FGGY, ELAPOR1, RASAL3, IRF1, SPINK1, TPK1, SIPA1, EHD2, ATP2B1, NAIF1, ITM2B, FRMD4B, COX7A2, CMTM7, S100A11, ATXN7L1, GTPBP3, D2HGDH, ABCC3, MBNL2, CPA6, CIBAR2, TNS4, PMAIP1, PEX1, SERTAD2, DCAF10, F13A1, DOCK5, LCP2, EXT1, ZFP36L1, TMEM253, BCAS1, SH3GLB1, SRSF1, SEPTIN6, SACK1G, TEAD3, CCDC9B, GRHL2, RMC1, ATXN7L2, IRF2BPL, SMYD4, FUT8, EFCAB11, STK17B, CDCA7, PRDM2, CDK5RAP1, ARRB2, SLA, KCNN3, MTPN, IFRD2, ITGBL1, HPCAL4, ETV3, FGR, BANK1, JUNB, ZMYND10, ELMO2, DGUOK, GORASP2, FAF1, SND1, SLC39A3, MIDN, ABCB9, F2RL2, ARID3B, RAD54L2, PSMA1, IL18, FAM110C, SLC39A13, SLA2, RNF149, BMF, CCT7, TOX, MRPS31, IL33, NDUFS7, NFIL3, GRAMD1B, AQP9, ZNRF3, CCNG2, GID4, BCR, S100A6, GLRX, MAPK11, CD44, SIL1, GPR171, TMPRSS6, UBXN11, MARCHF6, UACA, DUSP5, PABPC4, SIPA1L2, PRKCA, BAZ1B, PKD2, CD28, MRPL45, DAB2IP, H1-2, GPR183, DNAJC5B, PLEKHA2, VAMP1, RNFT2, RPL5, OTULIN, CDX4, GLRX5, CHRM3, VAMP4, CD4, TRAK2, NFKB2, RUVBL1, BOK, EIF4E3, ZFP62, GCK, STOML1, SNRPA1, MRPS18C, ETNK1, PMEPA1, IL16, ASAP1, NR4A3, SNX9, PROZ, SEPTIN1, FKBP11, ITPKB, AKAP11, MB21D2, CBLB, GIMAP4, DCAF11, GATA3, TNF, PELI1, NINJ2, CLINT1, RIPK1, SLX4, L3MBTL3, VWA8, TRAF2, PDGFD, STK39, CXCR3, TBKBP1, TIPE2, NFX1, PDE8A, SUN3, CTSC, REEP5, XBP1, SYNE2, CREB1, NEK7, CUL2, SUSD1, SYT12, MSN, FAIM, RASA3, ZNF384, MUCL3, MSI2, CFLAR, AIG1, LSM14B, SFMBT2, TRAT1, NUS1, NEUROG3, RSBN1L, SKI, TIPIN, IFT80, GPM6B, AP1S3, CXCR4, HS3ST3B1, TUBB1, KANSL1, MORC1, MAP3K20, HNRNPU, TMEM200A, RBM20, ST3GAL1, PCOLCE, USP48, SLC20A1, GALNT6, SYTL2, UBQLN1, C1orf74, CNOT6L, PLXDC2, ADAT2, CHCHD4, E2F2, TFRC, UXS1, TMEM167B, ZNF831, RAMP1, TMC6, E2F4, EEFSEC, SCP2, FGFBP1, RPS16, PRKCQ, DENND4C, DPYSL2, PDLIM2, ACAP1, INTS1, COLQ, UPP1, DNAJC16, KLF7, IL12RB1, MEAK7, NFATC2, LZTFL1, ICAM1, CENPU, PRDM16, DOCK10, ARL8B, TCF3, SLCO4A1, CHCHD7, PATL2, MALT1, NEB, NGEF, MMP27, HNRNPL, GSAP, PTPRC, MYH9, SPRY1, F2R, NIPBL, ARPC5L, KSR1, STIM2, SLC7A5, MACF1, PRAG1, SLC39A11, MED12L, GLB1L3, FBXO4, UBASH3A, KLHL32, DCAF1, SIK3, PLEKHF1, IL12RB2, DRC2, ACOXL, TMBIM1, ZBTB40, CEP85L, LOC122394732, HSD11B1, TNFAIP8, ZC3H4, CDC42SE2, HIKESHI, CRTAM, MRPS6, ZFAT, WDR70, ZBTB12, CD96, ZNF22, SSBP2, RHOU, MEFV, VDAC2, PSD4, ZNF24, GGT5, CCR3, VIM, SH3KBP1, C2orf42, NDFIP1, YARS1, ACTR10, CCNL1, ATP2B4, RAB5B, NR2E3, HAS1, ZFP36, COL16A1, ARID1A, RASSF5, IL7R, IL18R1, ADARB1, UBE2J2, AGAP2, TRPM6, PGLYRP2, UNC80, KLF9, GEM, VPS13D, GSE1, MBP, TOX4, INTS4, SFR1, TAF3, BTG1, ZFP36L2, TXLNB, BIN2, DGLUCY, ADORA2A, IGF2R, CCDC6, ADD3, COTL1, NRG4, HS6ST1, TNIP1, CCN4, ID2, NPL, IFNE, CMKLR1, IVNS1ABP, NCK2, FMNL1, TPM1, IRS2, HDC, SERPINB7, TTC22, PRKAB1, ARHGAP9, COL23A1, PDCD1, KIF1B, DIO2, CYLD, SRC, AFTPH, CDK9, ANXA1, LTBP2, MYO3B, VSIG4, ESR1, EPS15, TMPRSS13, ATXN2L, PLCB4, UBXN4, HERPUD2, SCRIB, TNIP2, FBXL14, TBC1D19, SLC34A3, GOLGA7, KIF3B, RASSF2, B4GALT6, PDLIM1, ADCY7, OR4D11, MRPS27, SLC25A53, TAGLN2, PIK3R5, ZC3H12D, TNFAIP3, PKN2, SLC12A3, CRADD, SDK2, PLIN1, GM2A, PTPRJ, XYLT1, DDHD1, WDR81, ASB10, MAML3, CMAS, CAPN2, ITK, CCR5, NIBAN2, PPA2, NFKB1, HSD17B12, SRD5A3, PARVG, TFAP4, STN1, NHERF1, SLC7A1, SPTLC1, NOP56, NAA15, NECAP2, PTMA, MRPL39, STK26, SEC22B, DCTN5, LASP1, MRPL57, MAGOHB, WASL, TMEM65, ZC3H12A, NR5A2, TRIB1, CZIB, MTSS1, DUSP1, MIDEAS, RNF186, CEP120, LIPM, AGTPBP1, ENPEP, AKNA, CASS4, POC1B, NFAT5, EHBP1L1, DDIT4, ITPR1, GREM2, CAVIN2, MAX, TAOK1, OTUD5, UBR1, FAM133B, FERMT3, RGS1, BFSP1, AGBL2, ZDHHC21, IKBKE, KIFBP, GPR35, FARS2, CEP135, RCBTB2, WIPF1, LEF1, NDUFA5, SLC39A10, C2CD3, VTCN1, CHD7, ELF4, TBC1D5, MRPS18A, TAB3, BNIP1, NOL10, SVIP, PDGFB, CALCB, EFNA5, TK2, TPRG1, ARID1B, NUP54, RNASE13, ACOD1, SULF2, KCTD15, RBM47, LIF, NUF2, KCNMB1, EXOSC4, CCR7, RANGAP1, ARK2N, DOCK9, ZNF668, CHSY1, SCTR, FANCA, DEFB128, ATF6, NCOR2, ARHGEF12, SPAG9, KLHL6, KLF6, ABI3, XXYLT1, CALM1, DIP2C, PPP2R5C, ATP6V1G3, FHDC1, TNFRSF17, DIXDC1, PDE4D, GFI1, GSN, SLC1A2, EVI5, BTG2, ST6GAL1, DDX47, DNAJB14, CEP95, DRC11, PTPN1, CGAS, NEK6, FAM181B, MAPK14, GPR65, PTPRK, COPS8, IQSEC1, TNFRSF1B, LHX6, SLC27A5, ETV5, IKZF5, IL7, HBEGF, SYNE1, CLIC3, SLC13A3, PBXIP1, TMTC3, ARMC1, B4GALT1, NFAM1, CD40LG, FASLG, TNPO1, DNAJB1, ZBTB45, STRA6, ATP8B4, RNF19A, RPS6KA5, MGAT4A, MDFIC, PPM1H, CHD3, SAMHD1, STAT3, FNBP1, POLG, MYO1A, VPS26C, GBE1, TIMD4, AP1M1, SAMD3, MRPL1, MAP2K6, ATP6V0A1, RCOR1, NSUN4, XPNPEP1, PIK3R1, LTA, PPIL4, KIFC3, PEDS1, CLPB, DBH, RPS20, PCBP2, SV2C, RHOG, ITGAE, FOS, LARS1, NBAS, RBMX2, NCBP3, RIGI, ANKLE2, PEX5L, TDP2, GJD4, ZNF512, ADPRS, APLF, USP6NL, RAP1B, LMNA, CATSPER4, STK16, JDP2, IPCEF1, FBXO11, TFG, PGBD1, SNX7, PFKFB3, ING2, PRIMA1, CREBRF, NUDCD3, ZNF148, TNFRSF8, ATG5, SPATA3, RASA2, CIC, PLTP, PTPN2, ADGRE5, CEP85, CAPZB, NUCB2, AGPAT4, HBS1L, PRUNE2, TCF7, SPAG1, ARFGAP1, MAJIN, HECW2, UQCC6, CIAO3, UVRAG, SERPINB5, KCTD21, S100B, SLC24A2, RYR3, RAB27A, HCLS1, ATP5MJ, TRAM1, C1QTNF6, NIBAN1, RBM39, ATP4B, OSTF1, VXN, NBEAL2, ATG7, SGMS1, EIF4ENIF1, NSMCE4A, CAST, LEO1, RMI1, MAN2C1, RIPK2, KRT71, WNT10A, REL, USP31, PPP1R12A, ANO8, PRKAG2, LRRC47, SYNJ2, EPHB2, CHMP4B, SAE1, NEMP2, EPB41, BCS1L, RAF1, SLITRK3, EMC7, SLPI, KDM5B, KLHDC7B, IFNGR2, NPNT, GASK1A, CD2, MC3R, RALGAPB, FGF6, TESPA1, METTL9, NDRG1, RANBP2, NDP, GPR18, DEF6, SCAMP5, FOXO1, ANKRD33B, ATP9A, ZFAND5, UBE2D3, CENPP, RAPGEF5, DENND6B, KLF13, FABP5, KAT6A, VPS8, CLEC1B, PDE4B, INO80D, ARL6IP6, NUAK2, DUSP6, OTULINL, STAT1, GTSF1L, SMNDC1, CITED2, SUSD6, LPAR3, ST3GAL4, FYB1, RASSF10, PRDM11, POLR1A, ATAD1, NEK4, ADAMTS1, SMC5, RAP2B, AIM2, SCAI, TNFSF8, POLQ, WIZ, SCYL1, MACROH2A2, TTPA, RAB29, RUNX1, GALNT10, CTTN, FLI1, KDM2B, SEPTIN9, CNST, GIGYF2, THEM6, IL2, ST8SIA4, SH2B3, GCLC, TPP2, SMCO4, SETX, MEPE, MYO9B, TLN1, DRD3, HK3, ODAD1, YOD1, EPS15L1, MEF2D, RBM15, PPP3CA, VTI1A, SMARCD1, LMNB1, LSG1, ADAMTSL4, INSIG1, SLC35B3, DPEP2NB, EXOC4, MSRA, NEDD9, RORC, MAF, SMAD3, NLRC5, P2RX4, SAXO6, RNASE4, IL17C, SMCO1, FILIP1, SH2D3C, TMEM71, ARHGAP30, MRPS15, ITPRIPL1, ARL5B, SH3BP5, UBAC2, VSTM5, SPRED2, SLC35A2, CREM, TMCO1, RBM6, UTP11, ARID5B, PSMD1, NEMF, LZTS1, PRPSAP1, EIF2B5, MTHFD1L, SFTPD, CLIC4, ZBTB16, EPN1, DDX23, C3orf62, DUSP16, HYCC1, RPL26, DISC1, PLAU, RAP1A, VASH1, CNIH3, FRMD8, ANXA6, SLC24A5, CSF2, CA4, SPTSSB, WNK1, RPS24, BSPRY, VMP1, MGAM, COBLL1, F2RL1, MMP9, EGLN3, HDAC4, NIBAN3, DUSP23, PXK, TRAP1, ARHGAP45, TSPOAP1, MAP3K3, BCL2L1, LYSMD3, TBP, CEMIP2, RWDD1, ZNF276, DPM2, MAGIX, SUSD3, TSPAN18, FMNL2, FANCC, CDKL2, FYN, PKN1, PAX8, MSMO1, ZBTB38, CD276, VRK1, RBCK1, LPIN1, IER5, TMCC3, AXDND1, MAFF, BSN, COL15A1, GIMAP8, TWF1, TOR1A, MATCAP2, SUCO, CAB39, KMT5B, FAR2, MAST4, SERPINE1, TENT5C, RELT, EHD4, ATG16L2, BABAM2, PECAM1, EPS8L3, GARNL3, EOMES, MICAL1, CYTH4, CNDP2, CD34, SDE2, S100A10, MYBPC1, GSX2, TBC1D14, ELOVL5, NLE1, LAMA5, FOXO3, CSK, PREX1, TPM3, JAK2, FNDC11, JADE1, LCP1, CTLA4, CCDC107, IL4R, TAS2R60, CIPC, PSMD4, MNT, PPP1R8, UBALD1, KY, CALCOCO1, CASK, EXOC2, MAP2K5, MCTP2, MADD, SMAP2, TNIP3, POLM, MYO18A, HIPK1, ETFBKMT, MPHOSPH10, PTEN, LDLRAP1, MRPL16, KLF14, RBM33, RBSN, RAB11FIP1, VCPKMT, BCL2, C22orf15, TRPM2, AGO2, UCKL1, WWOX, ZSWIM4, DEDD2, PRKAR1A, GLB1, TEDC1, BATF3, BZW1, IL13RA1, MAN1A1, RPL27, TBL1XR1, CEBPB, VCL, SMIM20, CD247, PPP1R15B, GZMM, GLTPD2, MCM9, DAD1, ATF7IP, CHFR, WDFY1, EIF4A2, COX10, ARHGAP10, CDH23, CCDC88C, NRP1, RAC1, CORO1C, SAMSN1, LRRC31, NDUFAF1, RGCC, SNX30, CD83, SULT1B1, PIP4K2A, WDR31, VOPP1, REXO1, CDR2L, DTHD1, H2AZ1, MEI1, KIF21B, GJA5, RGS10, WDR25, NFKBIA, TRIB2, ZFYVE28, PIGO, CELF2, NTF4, INPP5D, ERCC6, ZEB2, OSBPL8, NSMCE2, USP12, CD2BP2, CXCL9, C5, MGAT1, FOXJ3, RGS9, PIPOX, TTLL11, ADAM8, PPFIA2, PTK2, PEBP4, SLC6A6, TJP3, SNRK, AFF4, RIMS4, DENND4A, AEBP2, ANKRD11, DUSP4, SRGN, TRABD, HENMT1
Column: LSA-2021-01075_TableS3.xlsx-Table_S3-Human_ensembl_gene_id

Paper: PMC8960437 (part 2 of 2)
